Paper: PMC10025987
Source: Rummagene, which extracts columns of genes from supplementary tables. Genes are given as human symbols even where the study used another organism, and not in the table's order.

Column: mmc6.xlsx-Sheet1-Table_S6_Proximal_promoter_motif_enrichment_adjusted_p_value_for_hyper-_and_non-responsive_genes_by_IFNγ_and_Pam3CSK4_in_hi-77-_-_progenitors_Related_to_Figure_S5
Caption: (p = 0.037) and the AP1 subunit FOSL2 (p = 0.024) (Figure S5A and **Table S6**)  Table S6. Proximal promoter motif enrichment (adjusted p value) for hyper- and nonresponsive genes by IFNγ and Pam3CSK4 in hi-77−/− progenitor cells, related to Figure S5
Genes (115): SRY TCF12 TBX21 HNF1B NANOG KLF4 FOXA2 FOXJ2 RUNX1 ZFX SOX2 STAT4 SP1 FEV FOXP2 NFYA NRF1 IRF3 FLI1 MXI1 CTCFL MAX SP2 NFKB2 EHF SMAD4 FOXO4 ERG KLF6 TBP MAZ FOXL2 IRF2 IRF8 RUNX3 CREM SP3 SOX4 WT1 KLF3 MEF2C ETS2 NR1D2 MYCN STAT2 FOXA1 REL ETS1 ELF5 PTF1A RELB ELF3 E2F6 E2F4 FOXI1 SALL4 ELK4 NFKB1 SMAD3 CDX4 CTCF FOXD3 STAT1 IRF7 E2F7 ELF2 IRF9 MEF2A NEUROG2 LEF1 RFX1 MEF2D PRDM1 IRF1 AIRE FOSL2 EGR1 CDX2 IRF4 FOXA3 ZIC1 FOXO1 SPI1 STAT3 KLF5 LYL1 SP5 CLOCK SPIB ETV6 ETV4 FOXM1 NFYB MAFK SMAD2 RFX6 E2F1 ETV2 NR1D1 NFYC KLF1 RBPJ MYC FOXK1 RUNX2 OLIG2 E2F3 SP4 MYOD1 PRDM5 KLF15 TCF7 FOXJ3 EGR2 TAF1

Column: mmc7.xlsx-Sheet1-Table_S7_Intron_motif_enrichment_adjusted_p_value_for_hyper-_and_non-responsive_genes_by_IFNγ_and_Pam3CSK4_in_hi-77-_-_progenitors_Related_to_Figure_S5
Caption: 8.12 × 10−6, and PPARA (p = 1.16 × 10−5) (Figures 6D and S5B, **Table S7**)  Table S7. Intron motif enrichment (adjusted p value) for hyper- and nonresponsive genes by IFNγ and Pam3CSK4 in hi-77−/− progenitor cells, related to Figure S5
Genes (152): NR5A2 GATA2 RFX6 FOXM1 AHR NR4A1 MEF2A HNF4G FOXK1 ARNT RARA VDR ETV2 MEF2D KLF1 SP3 BACH1 ZEB1 SIX4 EGR2 ZFP42 EHF HIF1A STAT3 ETS2 NR1H3 ERG ZIC1 SPI1 SPIB E2F4 FOXP2 SP1 PTF1A RUNX2 RXRA ATOH1 IRF9 E2F7 SNAI2 ETV4 TFE3 MAX LYL1 FOXD3 FOXO4 STAT4 STAT2 ELK1 ETV6 PRDM5 NANOG NR1D2 ESR1 FOXJ3 ELF2 ELF3 BMAL1 NR1D1 NRF1 RUNX1 TCF7 CTCFL RFX2 TBP SOX3 STAT1 IRF1 KLF4 SMAD4 FOXJ2 GLI1 HSF1 FLI1 RUNX3 FOXO3 HAND1 PAX5 MAFK E2F1 MYC ESRRB USF1 CSTA FOXA1 IRF4 PPARG E2F6 IRF2 NFE2 WT1 MAZ FOXO1 IRF3 TCF12 LEF1 MYCN TBX21 SALL4 ASCL2 ZFX REL GABPA KLF6 NR2C2 DMRT1 CDX2 SRY RARG IRF7 ELK4 OLIG2 NR3C1 KLF5 TAF1 SOX4 PRDM1 ESR2 FOXL2 MITF CLOCK KLF15 ELF5 GATA1 TFEB SMAD2 PPARA SMAD3 FEV IKZF1 SP5 RXRG USF2 EPAS1 NR1H4 CTCF IRF8 RBPJ MXI1 ASCL1 NEUROG2 MEF2C SP4 FOXA2 SP2 MYOD1 EGR1 MYOG ELF1 E2F3 KLF3 ETS1
